Paper: PMC4490552
Gene lists read by software from the paper's tables and supplementary files (Rummagene). Names were converted to human gene symbols, whatever the organism studied; row order is not kept.

Column: ijms-16-14276.nxml--Target_ID
Caption: expression among patients who responded and did not respond to treatment is shown in **Table 3**  List of candidate genes obtained from the therapeutic respondersANAX13VCAM1CX3CR1VNN1S100A8CLDN19DDIT4FAM46B
Genes (7): VCAM1, DDIT4, VNN1, CX3CR1, TENT5B, CLDN19, S100A8
